Source: Rummagene, which extracts columns of genes from supplementary tables. Genes are given as human symbols even where the study used another organism, and not in the table's order.

Genes (5): CCR3, GAPDH, IL13, IL31, IL5
Column: fphar-13-896450.nxml--Gene
Caption: (Applied Biosystems, CA, United States ). The mouse oligonucleotide sequence is as shown below (**Table 1**)  Primer sequenceGAPDHReverseIL-5IL-13IL-31TNF-αCCR3

Paper: PMC9178178
